Gene lists read by software from the paper's tables and supplementary files (Rummagene). Names were converted to human gene symbols, whatever the organism studied; row order is not kept.

Genes (219): ADGRF5, AIF1, AMIGO2, APBB2, APOD, APOLD1, ARHGAP19, ARHGEF12, ARHGEF3, ARRB1, ATP10A, B3GALT2, BGN, BMP2, BMP7, BTG3, C1orf21, CA10, CACNB2, CAND2, CCDC91, CCN2, CD200, CD55, CDC14A, CDC42EP3, CDKN1C, CERS6, CFB, CHI3L1, CLDN5, CLIC5, CLU, COL4A3, COL4A4, COL4A5, COLGALT2, CORO2B, CR1, CRHBP, CRIM1, CXADR, DACH1, DAG1, DCN, DDN, DLC1, DPP6, DPYSL3, DUSP1, DYNC1I1, EFNB2, EHD3, ELOVL4, EMCN, EPB41L5, ETS2, EXPH5, F2R, F3, F5, FAM153A, FBXL7, FCN3, FGF1, FLRT2, FLT1, FOXC1, FRY, FZD2, GABBR1, GADD45B, GALC, GAS1, GHR, GIMAP6, GJA1, GOLIM4, GPRC5A, GRIK2, GRK5, H2AJ, HPGD, HPS5, HS3ST3A1, HTRA1, IGF1, IGFBP1, IGFBP2, IGFBP5, IGH, IGK, IL13RA2, IL33R, ITGA3, ITGB5, ITIH5, JAM3, JCHAIN, KCND3, KDR, KIRREL1, KLF7, KLK6, KLK7, LDB2, LDLR, LEPR, LGALS8, LOC728392, LOX, LPL, LRRC2, MAFB, MAGI2, MAP1B, MCM6, MDFIC, MGAT5, MME, MTHFD2, MXRA8, MYL9, MYLK3, MYO1B, MYOZ2, NAP1L3, NDNF, NEBL, NELL1, NES, NFASC, NPHS1, NPHS2, NPR1, NQO1, NR4A3, NRIP2, NTNG1, OLFML2A, PALLD, PALS1, PAMR1, PARVA, PCOLCE2, PDE4B, PDLIM2, PDPN, PEA15, PLA2R1, PLAT, PLCE1, PLPP3, PNMA2, PODXL, PRKAR2B, PTGDS, PTGER4, PTPRO, QKI, RAMP3, RASL11B, RECK, RETREG1, RIPOR1, ROBO1, RRM2, SEMA3B, SEMA3G, SEMA5A, SERINC5, SGK1, SLC31A2, SLK, SMAD6, SNCA, SPARC, SPOCK1, SPOCK2, SRGAP2, SST, ST3GAL6, STON1, SULF1, SYNJ2, SYNPO, TACC2, TBXA2R, TCEAL2, TCF21, TCF7L1, TGFBR2, TGFBR3, THSD7A, TIMP3, TJP1, TM4SF1, TMOD1, TNNT2, TNS2, TPM2, TPPP3, TRAM2, TRIB2, TRPC6, TSPAN2, TUSC3, TYRO3, USP46, VAMP5, VEGFA, WFS1, WT1, WWC3, XYLT1, ZDHHC6, ZNF185, ZNF423, ZNF804A
Column: oncotarget-08-55920-s005.xlsx-kidney_disease_related_DEGs-Identify_the_main_DEGs_between_normal_kidney_and_chronic_kidney_disease
Caption: and the Therapeutic Target Database (TTD). After removing redundancy, 513 CKD-related targets were collected (**Supplementary Table S4**)

Genes (285): ABCA1, ABCB1, ABCC2, ABCC4, ABCC8, ACE, ACOT7, ACSS1, ACSS3, ADIPOQ, ADRB1, ADRB2, ADRB3, AFG2B, AGER, AGT, AGTR1, AGTR2, AKAP10, AKAP12, ALDH2, ALOX5, ANXA5, AP2M1, APOA1, APOA5, APOC3, APOE, APOH, APOL1, APOL4, ARVCF, ATG5, ATL1, BCHE, BDKRB1, BDKRB2, BLM, BMP2K, CAPN10, CASR, CCL11, CCL5, CCN2, CCND1, CCR2, CCR5, CD14, CD36, CD93, CDH4, CDYL2, CEP89, CERS2, CETP, CIITA, CMA1, COL1A2, COL23A1, COL3A1, COLEC11, COMMD5, COMT, CPB2, CRP, CST9, CTSG, CX3CR1, CXCL16, CYB5R3, CYBA, CYP11B2, CYP2C8, CYP2C9, CYP2D6, CYP3A4, CYP3A5, DAB2, DBP, DDX1, DERA, EDN1, EDNRA, EGFR, ELN, EMC8, ENG, ENPP1, EPHX2, EREG, ERGIC1, ESR1, F10, F12, F3, F7, FABP2, FAM13A, FBN1, FCGR3B, FGB, FTH1, FTL, G6PD, GCGR, GCK, GCKR, GCLC, GCLM, GH1, GHRL, GJA4, GJB4, GNB3, GP1BA, GP6, GPX1, GRK4, GYS1, HBA1, HBB, HFE, HIBADH, HLA-A, HLA-B, HLA-C, HMOX1, HNF1A, HNF4A, HSPA8, IAPP, IFNG, IGF2R, IL10, IL1B, IL2, IL4, IL6, IMPDH2, INS, INSR, IRS1, ITGA2, ITGB2, ITPK1, JAG1, JAK1, JPH3, KCNJ11, KIAA0319L, KL, LAMA3, LARGE2, LDLR, LEP, LGALS1, LGALS2, LILRA1, LIPC, LIPG, LMNA, LPL, LTA, MGP, MMP1, MMP12, MMP2, MMP3, MMP9, MPO, MPPED2, MT-ND2, MTFP1, MTHFR, MYH9, MYO7B, NADSYN1, NAMPT, NAT8, NEUROD1, NOS2, NPHP4, NPHS1, NPHS2, NPPA, NR3C1, NR3C2, OGDHL, OLR1, P2RY12, PARP6, PAX4, PCK1, PCSK2, PCSK9, PDE4D, PDE5A, PDX1, PECAM1, PIGG, PIK3R1, PIP5K1B, PITRM1, PKD1, PKD2, PLA2G7, PLAT, PLCD1, PLD2, PNLDC1, POLR1D, PON1, PON2, POU2F2, PPARD, PPARG, PPARGC1A, PPP1R3A, PRKAG2, PROZ, PSMA5, PTGDS, PTGIS, PTGS2, PTPN1, PTPN22, PTPRN2, PTPRT, PXDN, RETN, ROCK1, ROR2, ROS1, RYR2, SELE, SELL, SELP, SERPINA3, SERPINA4, SGK1, SHROOM3, SLC22A12, SLC22A2, SLC25A30, SLC26A8, SLC28A2, SLC34A1, SLC9A3, SLCO1B3, SMIM21, SOX11, SPINK1, SREBF1, SS18L1, STC1, STX1A, TBCD, TBL3, TBX2, TCF7L2, TENM4, TFDP2, TFF1, TGFB1, TGFBR2, THBD, THBS2, THBS4, THPO, TLR4, TNF, TNFSF4, TRAPPC9, TSC2, UCP1, UCP2, UCP3, UTS2, VDR, VEGFA, VXN, WDR37, WNK2, WNT3, ZNF618
Column: oncotarget-08-55920-s005.xlsx-known_targets_from_databases-Unnamed_1
Caption: and the Therapeutic Target Database (TTD). After removing redundancy, 513 CKD-related targets were collected (**Supplementary Table S4**)

Genes (493): ABCA1, ABCB1, ABCC2, ABCC4, ABCC8, ACE, ACOT7, ACSS1, ACSS3, ADGRF5, ADIPOQ, ADRB1, ADRB2, ADRB3, AFG2B, AGER, AGT, AGTR1, AGTR2, AIF1, AKAP10, AKAP12, ALDH2, ALOX5, AMIGO2, ANXA5, AP2M1, APBB2, APOA1, APOA5, APOC3, APOD, APOE, APOH, APOL1, APOL4, APOLD1, ARHGAP19, ARHGEF12, ARHGEF3, ARRB1, ARVCF, ATG5, ATL1, ATP10A, B3GALT2, BCHE, BDKRB1, BDKRB2, BGN, BLM, BMP2, BMP2K, BMP7, BTG3, C1orf21, CA10, CACNB2, CAND2, CAPN10, CASR, CCDC91, CCL11, CCL5, CCN2, CCND1, CCR2, CCR5, CD14, CD200, CD36, CD55, CD93, CDC14A, CDC42EP3, CDH4, CDKN1C, CDYL2, CEP89, CERS2, CERS6, CETP, CFB, CHI3L1, CIITA, CLDN5, CLIC5, CLU, CMA1, COL1A2, COL23A1, COL3A1, COL4A3, COL4A4, COL4A5, COLEC11, COLGALT2, COMMD5, COMT, CORO2B, CPB2, CR1, CRHBP, CRIM1, CRP, CST9, CTSG, CX3CR1, CXADR, CXCL16, CYB5R3, CYBA, CYP11B2, CYP2C8, CYP2C9, CYP2D6, CYP3A4, CYP3A5, DAB2, DACH1, DAG1, DBP, DCN, DDN, DDX1, DERA, DLC1, DPP6, DPYSL3, DUSP1, DYNC1I1, EDN1, EDNRA, EFNB2, EGFR, EHD3, ELN, ELOVL4, EMC8, EMCN, ENG, ENPP1, EPB41L5, EPHX2, EREG, ERGIC1, ESR1, ETS2, EXPH5, F10, F12, F2R, F3, F5, F7, FABP2, FAM13A, FAM153A, FBN1, FBXL7, FCGR3B, FCN3, FGB, FGF1, FLRT2, FLT1, FOXC1, FRY, FTH1, FTL, FZD2, G6PD, GABBR1, GADD45B, GALC, GAS1, GCGR, GCK, GCKR, GCLC, GCLM, GH1, GHR, GHRL, GIMAP6, GJA1, GJA4, GJB4, GNB3, GOLIM4, GP1BA, GP6, GPRC5A, GPX1, GRIK2, GRK4, GRK5, GYS1, H2AJ, HBA1, HBB, HFE, HIBADH, HLA-A, HLA-B, HLA-C, HMOX1, HNF1A, HNF4A, HPGD, HPS5, HS3ST3A1, HSPA8, HTRA1, IAPP, IFNG, IGF1, IGF2R, IGFBP1, IGFBP2, IGFBP5, IGH, IGK, IL10, IL13RA2, IL1B, IL2, IL33R, IL4, IL6, IMPDH2, INS, INSR, IRS1, ITGA2, ITGA3, ITGB2, ITGB5, ITIH5, ITPK1, JAG1, JAK1, JAM3, JCHAIN, JPH3, KCND3, KCNJ11, KDR, KIAA0319L, KIRREL1, KL, KLF7, KLK6, KLK7, LAMA3, LARGE2, LDB2, LDLR, LEP, LEPR, LGALS1, LGALS2, LGALS8, LILRA1, LIPC, LIPG, LMNA, LOC728392, LOX, LPL, LRRC2, LTA, MAFB, MAGI2, MAP1B, MCM6, MDFIC, MGAT5, MGP, MME, MMP1, MMP12, MMP2, MMP3, MMP9, MPO, MPPED2, MT-ND2, MTFP1, MTHFD2, MTHFR, MXRA8, MYH9, MYL9, MYLK3, MYO1B, MYO7B, MYOZ2, NADSYN1, NAMPT, NAP1L3, NAT8, NDNF, NEBL, NELL1, NES, NEUROD1, NFASC, NOS2, NPHP4, NPHS1, NPHS2, NPPA, NPR1, NQO1, NR3C1, NR3C2, NR4A3, NRIP2, NTNG1, OGDHL, OLFML2A, OLR1, P2RY12, PALLD, PALS1, PAMR1, PARP6, PARVA, PAX4, PCK1, PCOLCE2, PCSK2, PCSK9, PDE4B, PDE4D, PDE5A, PDLIM2, PDPN, PDX1, PEA15, PECAM1, PIGG, PIK3R1, PIP5K1B, PITRM1, PKD1, PKD2, PLA2G7, PLA2R1, PLAT, PLCD1, PLCE1, PLD2, PLPP3, PNLDC1, PNMA2, PODXL, POLR1D, PON1, PON2, POU2F2, PPARD, PPARG, PPARGC1A, PPP1R3A, PRKAG2, PRKAR2B, PROZ, PSMA5, PTGDS, PTGER4, PTGIS, PTGS2, PTPN1, PTPN22, PTPRN2, PTPRO, PTPRT, PXDN, QKI, RAMP3, RASL11B, RECK, RETN, RETREG1, RIPOR1, ROBO1, ROCK1, ROR2, ROS1, RRM2, RYR2, SELE, SELL, SELP, SEMA3B, SEMA3G, SEMA5A, SERINC5, SERPINA3, SERPINA4, SGK1, SHROOM3, SLC22A12, SLC22A2, SLC25A30, SLC26A8, SLC28A2, SLC31A2, SLC34A1, SLC9A3, SLCO1B3, SLK, SMAD6, SMIM21, SNCA, SOX11, SPARC, SPINK1, SPOCK1, SPOCK2, SREBF1, SRGAP2, SS18L1, SST, ST3GAL6, STC1, STON1, STX1A, SULF1, SYNJ2, SYNPO, TACC2, TBCD, TBL3, TBX2, TBXA2R, TCEAL2, TCF21, TCF7L1, TCF7L2, TENM4, TFDP2, TFF1, TGFB1, TGFBR2, TGFBR3, THBD, THBS2, THBS4, THPO, THSD7A, TIMP3, TJP1, TLR4, TM4SF1, TMOD1, TNF, TNFSF4, TNNT2, TNS2, TPM2, TPPP3, TRAM2, TRAPPC9, TRIB2, TRPC6, TSC2, TSPAN2, TUSC3, TYRO3, UCP1, UCP2, UCP3, USP46, UTS2, VAMP5, VDR, VEGFA, VXN, WDR37, WFS1, WNK2, WNT3, WT1, WWC3, XYLT1, ZDHHC6, ZNF185, ZNF423, ZNF618, ZNF804A
Column: oncotarget-08-55920-s005.xlsx-Total_CKD_related_targets-Supplementary_S4-information_of_known_CKD-related_targets
Caption: and the Therapeutic Target Database (TTD). After removing redundancy, 513 CKD-related targets were collected (**Supplementary Table S4**)

Genes (70): ABCB1, ADRB1, ADRB2, AGTR1, ALOX5, APOD, CCND1, CCR2, CETP, CHI3L1, COL3A1, CRP, CYP3A4, EDN1, EDNRA, EGFR, ESR1, F10, F3, F7, FLT1, GABBR1, GH1, GHR, GJA1, IFNG, IGF1, IL10, IL1B, IL2, IL4, INS, INSR, IRS1, ITGB2, KDR, LDLR, LPL, MMP1, MMP2, MMP3, MMP9, MPO, NOS2, NQO1, NR3C1, NR3C2, OLR1, PDX1, PECAM1, PLAT, PON1, PPARD, PPARG, PRKAG2, PTGS2, PTPN1, SELE, SELP, SPARC, SREBF1, TBXA2R, TFF1, TGFB1, THBD, TNF, UCP2, UCP3, VDR, VEGFA
Column: oncotarget-08-55920-s005.xlsx-shared_targets-70_targets_wereshared_between_pridicted_NDQ_targets_and_chronic_kidney_related_targets
Caption: and the Therapeutic Target Database (TTD). After removing redundancy, 513 CKD-related targets were collected (**Supplementary Table S4**)

Genes (373): AAGAB, ABCB1, ABCC3, ABCG2, ACACB, ACHE, ACP3, ACSL1, ACSL4, ACTA2, ADH1B, ADH1C, ADIPOR1, ADIPOR2, ADRA1A, ADRA1B, ADRA1D, ADRA2A, ADRA2C, ADRB1, ADRB2, AGTR1, AHR, AHSA1, AKR1B1, AKR1C3, AKT1, ALAD, ALOX12, ALOX5, AMY1A, AMY2A, APAF1, APOB, APOD, APP, AR, ATP5F1B, B4GALT4, BAK1, BAP1, BARD1, BAX, BBC3, BCL2, BCL2A1, BCL2L1, BCL2L11, BDNF, BIRC5, BRCA1, BRCA2, BSG, BTK, C5AR1, CA2, CALCR, CALM1, CASP7, CASP8, CASP9, CAT, CAV1, CCK, CCL2, CCNA2, CCNB1, CCND1, CCND2, CCNE2, CCR2, CD28, CD320, CD40LG, CD44, CD5L, CD80, CDC42, CDK1, CDK2, CDK4, CDK6, CDKN1A, CETP, CFLAR, CHEK1, CHEK2, CHI3L1, CHRM1, CHRM2, CHRM3, CHRM4, CHRM5, CHRNA7, CHRNB2, CHUK, CITED1, CLDN4, COL1A1, COL2A1, COL3A1, COL7A1, CPT1A, CREBZF, CRP, CSF2, CTNNB1, CTRB1, CTSD, CXCL10, CXCL11, CXCL2, CXCL8, CYCS, CYP19A1, CYP1A1, CYP1A2, CYP1B1, CYP21A2, CYP3A4, CYP3A43, DCAF5, DDIT3, DIO1, DNPEP, DRD1, DRD2, DRD5, DUOX2, E2F1, E2F2, ECE1, EDN1, EDNRA, EGF, EGFR, EIF2S1, ELK1, ENPEP, EP300, ERBB2, ERBB3, ESR1, ESR2, F10, F3, F7, FABP1, FABP5, FASLG, FASN, FCER2, FGF2, FLT1, FLT4, FOS, FOSL1, FOSL2, FOXO1, G6PC1, GABBR1, GABRA1, GABRA2, GABRA3, GABRA5, GABRA6, GADD45A, GAP43, GCG, GCH1, GFAP, GH1, GHR, GJA1, GLUL, GRIA2, GSK3B, GSTM1, GSTM2, GSTP1, HAS2, HERC5, HIF1A, HK1, HK2, HMGCR, HPSE, HSD3B1, HSD3B2, HSF1, HSP90AB1, HSPA5, HSPB1, HTR2A, HTR3A, ICAM1, IER3IP1, IFNG, IGF1, IGF1R, IGF2, IKBKB, IL10, IL17B, IL1A, IL1B, IL2, IL4, INS, INSR, IRF1, IRS1, ITGB1, ITGB2, ITGB3, JUN, KCNH2, KCNMA1, KDR, KLF10, LARS1, LCT, LDLR, LGSN, LPL, LTA4H, MAOA, MAOB, MAPK1, MAPK14, MAPK8, MAPT, MDM2, MET, MGAM, MGST1, MKI67, MMP1, MMP2, MMP3, MMP9, MPO, MT-ND6, MT2A, MTOR, MTTP, MYC, NCF1, NCOA1, NCOA2, NFATC1, NFE2L2, NFKBIA, NKX3-1, NOS2, NOS3, NOX5, NPEPPS, NQO1, NR1H3, NR1I3, NR3C1, NR3C2, NTRK1, NTRK2, ODC1, OLR1, OPRD1, OPRM1, P4HB, PAM, PAPPA, PARP1, PARP4, PCNA, PCOLCE, PDE3A, PDX1, PECAM1, PGR, PIK3CG, PLAT, PLAU, PLG, PMAIP1, PON1, POR, PPARA, PPARD, PPARG, PPARGC1B, PRKAG2, PRKCA, PRKCB, PRKCD, PRKCE, PRKD1, PRSS1, PRSS3, PSMD3, PTEN, PTGER3, PTGES, PTGS2, PTPN1, PYGM, PYGO1, PYY, RAD51, RAF1, RASA1, RASSF1, RB1, RBM45, RBP2, RELA, RHO, RHOA, RPS6, RUNX1T1, RUNX2, RXRA, RXRB, SCD, SCN5A, SELE, SELP, SERPINE1, SI, SIRT1, SIRT2, SLC2A1, SLC2A4, SLC6A2, SLC6A3, SLC6A4, SLPI, SOAT1, SOD1, SOD2, SPARC, SPP1, SREBF1, SREBF2, STAT1, STAT3, SULT1E1, TBXA2R, TDRD7, TFF1, TGFA, TGFB1, TGFB1I1, TGFB2, THBD, TNF, TNFRSF10A, TNFRSF10B, TNFSF10, TOP1, TOP2A, TP53, TRAF2, TRPM2, TYR, UCP2, UCP3, VCAM1, VDR, VEGFA, XDH, XIAP, XRCC6
Column: oncotarget-08-55920-s003.xlsx-Sheet1-Unnamed_2
Caption: these, 397 targets remained after deleting duplicate ones. Detailed target information is presented in **Supplementary Table S2**

Genes (371): AAGAB, ABCB1, ABCC3, ABCG2, ACACB, ACHE, ACP3, ACSL1, ACSL4, ACTA2, ADH1B, ADH1C, ADIPOR1, ADIPOR2, ADRA1A, ADRA1B, ADRA1D, ADRA2A, ADRA2C, ADRB1, ADRB2, AGTR1, AHR, AHSA1, AKR1B1, AKR1C3, AKT1, ALAD, ALOX12, ALOX5, AMY1A, AMY2A, APAF1, APOB, APOD, APP, AR, ATP5F1B, B4GALT4, BAK1, BAP1, BARD1, BAX, BBC3, BCL2, BCL2A1, BCL2L1, BCL2L11, BDNF, BIRC5, BRCA1, BRCA2, BSG, BTK, C5AR1, CA2, CALCR, CALM1, CASP7, CASP8, CASP9, CAT, CAV1, CCK, CCL2, CCNA2, CCNB1, CCND1, CCND2, CCNE2, CCR2, CD28, CD320, CD40LG, CD44, CD5L, CD80, CDC42, CDK1, CDK2, CDK4, CDK6, CDKN1A, CETP, CFLAR, CHEK1, CHEK2, CHI3L1, CHRM1, CHRM2, CHRM3, CHRM4, CHRM5, CHRNA7, CHRNB2, CHUK, CITED1, CLDN4, COL1A1, COL2A1, COL3A1, COL7A1, CPT1A, CREBZF, CRP, CSF2, CTNNB1, CTRB1, CTSD, CXCL10, CXCL11, CXCL2, CXCL8, CYCS, CYP19A1, CYP1A1, CYP1A2, CYP1B1, CYP21A2, CYP3A4, CYP3A43, DCAF5, DDIT3, DIO1, DNPEP, DRD1, DRD2, DRD5, DUOX2, E2F1, E2F2, ECE1, EDNRA, EGF, EGFR, EIF2S1, ELK1, ENPEP, EP300, ERBB2, ERBB3, ESR1, ESR2, F10, F3, F7, FABP1, FABP5, FASLG, FASN, FCER2, FGF2, FLT1, FLT4, FOS, FOSL1, FOSL2, FOXO1, G6PC1, GABBR1, GABRA1, GABRA2, GABRA3, GABRA5, GABRA6, GADD45A, GAP43, GCG, GCH1, GFAP, GH1, GHR, GJA1, GLUL, GRIA2, GSK3B, GSTM1, GSTM2, GSTP1, HAS2, HERC5, HIF1A, HK1, HK2, HMGCR, HPSE, HSD3B1, HSD3B2, HSF1, HSP90AB1, HSPA5, HSPB1, HTR2A, HTR3A, ICAM1, IER3IP1, IFNG, IGF1, IGF1R, IGF2, IKBKB, IL10, IL17B, IL1A, IL1B, IL2, IL4, INSR, IRF1, IRS1, ITGB1, ITGB2, ITGB3, JUN, KCNH2, KCNMA1, KDR, KLF10, LARS1, LCT, LDLR, LGSN, LPL, LTA4H, MAOA, MAOB, MAPK1, MAPK14, MAPK8, MAPT, MDM2, MET, MGAM, MGST1, MKI67, MMP1, MMP2, MMP3, MMP9, MPO, MT-ND6, MT2A, MTOR, MTTP, MYC, NCF1, NCOA1, NCOA2, NFATC1, NFE2L2, NFKBIA, NKX3-1, NOS2, NOS3, NOX5, NPEPPS, NQO1, NR1H3, NR1I3, NR3C1, NR3C2, NTRK1, NTRK2, ODC1, OLR1, OPRD1, OPRM1, P4HB, PAM, PAPPA, PARP1, PARP4, PCNA, PCOLCE, PDE3A, PDX1, PECAM1, PGR, PIK3CG, PLAT, PLAU, PLG, PMAIP1, PON1, POR, PPARA, PPARD, PPARG, PPARGC1B, PRKAG2, PRKCA, PRKCB, PRKCD, PRKCE, PRKD1, PRSS1, PRSS3, PSMD3, PTEN, PTGER3, PTGES, PTGS2, PTPN1, PYGM, PYGO1, PYY, RAD51, RAF1, RASA1, RASSF1, RB1, RBM45, RBP2, RELA, RHO, RHOA, RPS6, RUNX1T1, RUNX2, RXRA, RXRB, SCD, SCN5A, SELE, SELP, SERPINE1, SI, SIRT1, SIRT2, SLC2A1, SLC2A4, SLC6A2, SLC6A3, SLC6A4, SLPI, SOAT1, SOD1, SOD2, SPARC, SPP1, SREBF1, SREBF2, STAT1, STAT3, SULT1E1, TBXA2R, TDRD7, TFF1, TGFA, TGFB1, TGFB1I1, TGFB2, THBD, TNF, TNFRSF10A, TNFRSF10B, TNFSF10, TOP1, TOP2A, TP53, TRAF2, TRPM2, TYR, UCP2, UCP3, VCAM1, VDR, VEGFA, XDH, XIAP, XRCC6
Column: oncotarget-08-55920-s004.xlsx-Sheet1-Unnamed_3
Caption: 571 nodes and 2932 compound-target interactions are embodied in this network (Figure 3 and **Supplementary Table S3**)

Genes (218): ABL1, ACTB, AKT1, APP, AR, ARRB1, ARRB2, AURKA, AURKB, BMI1, BRCA1, BTRC, C1QBP, CALM1, CALM2, CALM3, CAND1, CBL, CCDC8, CD81, CDK1, CDK2, CDKN1A, CEP250, CHUK, CLTC, COMMD3-BMI1, COPS5, COPS6, CREBBP, CRK, CTNNB1, CUL1, CUL2, CUL3, CUL4A, CUL4B, CUL5, CUL7, DDB1, DDX1, DDX5, DHX9, EED, EEF1A1, EEF1G, EGFR, EIF4A3, EMD, EP300, ESR1, EWSR1, EZH2, FBXO6, FLNA, FN1, FUS, FYN, GAPDH, GRB2, H2AX, H3-4, HDAC1, HDAC2, HDAC3, HDAC5, HDAC6, HIF1A, HNRNPA1, HNRNPC, HNRNPD, HNRNPK, HNRNPM, HNRNPR, HNRNPU, HSP90AA1, HSP90AB1, HSPA1A, HSPA1B, HSPA1L, HSPA4, HSPA5, HSPA8, HSPA9, HSPB1, HSPD1, HUWE1, IKBKB, IKBKG, ILF2, ILF3, IQGAP1, ITGA4, JUN, KAT2B, KAT5, KDM1A, KPNB1, LMNA, LRRK2, MAP3K1, MAP3K3, MAPK1, MAPK8, MCM7, MDC1, MDM2, MYC, MYH9, NCOR1, NEDD8, NFKB1, NFKBIA, NOS2, NPM1, NR3C1, NUCLEOLIN, OBSL1, PAN2, PARP1, PCNA, PIK3R1, PIK3R2, PML, POLR2A, PPARG, PPP1CA, PPP2CA, PPP2R1A, PRKCD, PRKDC, PRKN, PRMT1, PRMT5, PSMA1, PSMA3, PSMA5, PSMA7, PSMC5, PSMD11, PSMD2, PSMD4, PXN, RACK1, RAF1, RB1, RBBP4, RBX1, RELA, RNF2, RPA1, RPA2, RPA3, RPS27A, RPS3A, RPS6, RPSA, RUVBL1, RUVBL2, SET, SHC1, SIN3A, SIRT1, SKP1, SMAD2, SMAD3, SMAD7, SMARCA4, SMURF1, SNCA, SNRNP70, SP1, SQSTM1, SRC, SRPK1, SRRM2, STAT3, STAU1, STUB1, SUMO1, SUMO2, SUMO3, SUZ12, TARDBP, TBK1, TNFRSF1A, TOP1, TP53, TRAF2, TRAF6, TRIM28, TUBA1A, TUBA4A, TUBB, TUBG1, TUFM, UBB, UBC, UBD, UBE2I, UBL4A, UCHL5, VCAM1, VCL, VCP, VHL, VIM, WDR5, XPO1, XRCC5, XRCC6, YBX1, YWHAB, YWHAE, YWHAG, YWHAH, YWHAQ, YWHAZ
Column: oncotarget-08-55920-s006.xlsx-Big_hubs-Big_hubs_are_these_degree_double_than_the_medium_degree_value; oncotarget-08-55920-s006.xlsx-candidate_targets-SupplementaryS5-Topological_characteristics_of_candidate_targets_in_CPPI
Caption: protein-protein interaction (CPPI) network that consisted of 3846 nodes and 85232 edges (Figure S4, **Table S5**)

Paper: PMC5593534
